Gene lists read by software from the paper's tables and supplementary files (Rummagene). Names were converted to human gene symbols, whatever the organism studied; row order is not kept.

Genes (9): ABCB11, CYP27A1, CYP7A1, GAPDH, HMGCR, PCSK9, SLC10A1, SLC10A2, SREBF2
Column: nrp-19-853-s002.xls-nrp-19-853-s002-Supplementary_Table_2_Primer_sequences_for_quantitative_reverse_transcription-polymerase_chain_reaction

Paper: PMC12688008
